Paper: PMC6981101
Gene lists read by software from the paper's tables and supplementary files (Rummagene). Names were converted to human gene symbols, whatever the organism studied; row order is not kept.

Column: bsr-40-bsr20193349.nxml--Gene_name
Caption: The detailed information of the prognostic value of the hub genes was summarized in **Table 1**  The summary of prognostic value of ten hub genes and their related pathwaysPIK3R1CFTRCSF2GRM1RUNX2FGFR2CTLA4LYNETS1PIK3CD
Genes (10): CFTR, CSF2, CTLA4, ETS1, FGFR2, GRM1, LYN, PIK3CD, PIK3R1, RUNX2
